Paper: PMC13748178
Gene lists read by software from the paper's tables and supplementary files (Rummagene). Names were converted to human gene symbols, whatever the organism studied; row order is not kept.

Column: v1.xml-Table_3-Gene
Genes (47): CYP3A43 RPL36A TUT7 GSTM4 PTP4A3 GREB1 IL32 GSTM2 HMGCS1 TMEM154 GSTM1 PDE11A SHBG SAT2 NEK10 FASN MUC3A GSTM5 CYP1A1 CDHR5 IGFBP1 DNAJC12 CHML NSA2 TMEM45B FAT1 IDI1 SLC16A1 GSTM3 SOCS2 WNK3 P4HA1 CNDP1 CXCL10 ADAMTSL1 FST IGFBP2 FOXP1 ENO3 CISH SULF2 TBX15 LGALS4 CUX2 PPP1R3B HSPA4L ELOVL6

Column: v1.xml-Table_4-Gene
Genes (48): SLC67A1 THBS1 AGR2 CER1 CA9 UBD NQO1 CIDEC AKR1D1 DEFB1 PPP1R1A GLP2R SPINK1 PTCHD4 MYOF SCTR FREM1 PAH FLRT2 ADAM22 NDRG1 CYP1B1 SPRY4 PLAU HAVCR1 ITGA2 CYP1A1 SERPINA7 AKAP12 TFF1 HPX EPHB6 GRIA3 EREG KNG1 VCAM1 CLDN2 CXCL10 PIR AREG AKR1B10 STC2 CFAP221 IGFBP1 AKR1B15 CYP3A4 LYPD6B TSPAN2

Column: 204_2026_4513_MOESM1_ESM.xlsx-Hoja1-Unnamed_1
Genes (6): IGFBP1 GAPDH AHR HMBS RPLP0 CYP1A1

Column: 204_2026_4513_MOESM4_ESM.xlsx-Hoja1-Unnamed_5
Genes (343): ADAMTS9 MOGAT3 VNN1 PCDH7 USP2 LYVE1 PKIB SLC12A2 TALDO1 ETV5 SAR1B IGFBP7 JADE1 CD3D P2RY6 SH3KBP1 SLC46A3 HK1 TSPAN2 CDA RETSAT SFN CPB2 CEACAM5 MAP3K8 A2M MYOF RHOB ZPLD1 UGT1A1 ZFP36 CA9 ITGA3 HAS3 LRP10 WDR72 GPX3 STRA6 B3GNT3 TFF1 BNIP3 SERPINB1 BORCS7 GKAP1 PIR EPHB6 TGFBR1 BMP2 MT2A EREG CCL2 STEAP2 CFAP46 ADGRG1 SERPINA7 SPINK1 STC2 HMGA2 ANXA8L1 CA12 TRIM6 SPRY4 MPZL2 TNC CIMAP3 AKR1B10 SERP2 KLHDC7A TRPV4 SERPINA4 SPRED2 ATF3 BCO2 ABCG2 CYP3A7 HTATIP2 MLLT11 S100A16 PAQR5 GPX2 AS3MT CRLF2 ENPP2 ALDOA CATSPER3 RRBP1 MTCL3 PAPLN PLCG1 CXXC5 SHC1 DIPK2A SLC38A6 C1orf116 AREG RHOF GPAT3 NXN CXCL6 GLRX AKAP12 TFPI2 CEACAM1 HMGA1 FXYD5 AGR2 LTB SULT1A1 SLC67A1 TRIM45 ABCB6 UBASH3B FRMD4A F2RL1 C1R PFKFB4 TMEM156 CIDEC CXCL1 BHMT2 LRP8 EPS8L3 GPRC5B MT1G FZD1 CARD19 CLDN4 EMP3 SESN1 MYB LYPD6B RAB32 IL18 ACY1 HHAT RARB JAM2 NAIP TNFRSF1B SLC30A10 ITGA2 RASSF2 CFAP221 CAVIN3 FREM1 MTMR11 CYP1B1 PTCHD4 TMEM154 TIPARP NQO1 SPIRE1 ATOSB SERPINA6 SLC2A1 DEFB1 TNFAIP3 TM4SF5 HPX SMPDL3A LOXL4 YPEL1 AK5 GADD45B MUC13 NECTIN1 AKR1D1 THBS1 GCNT4 ARHGAP24 ANKRD1 BCAM SLC16A3 PLAU QSOX1 AKR1B15 SQOR PRDM11 LGALS3 GAL HAVCR1 GMDS CLDN2 KCNJ16 MUC5B SLC5A11 SNAP25 DUSP6 CARD16 CPEB2 RAB3B CYP2S1 SGK1 ADAM22 MVB12B C19orf33 DUSP16 IGFBP1 CPNE8 NT5E RAP1GAP SLC45A3 G6PD MTARC2 CLMP STEAP1 PFKP ME1 GIPC2 CACHD1 ANXA8 SCIN SOWAHB TNFRSF19 ALDOC RALB NPPB VCAM1 PHLDA1 TKT SRPX2 DUSP10 FOSL1 SERPINA3 GPI TMEM45B LYPD1 AQP3 TMSB15A FGB CD68 RGS10 MGST1 SULT1C4 BLVRB PAH TNFRSF11B SUSD3 PLXNC1 MATN2 GRB14 S100A6 DUSP5 HS6ST2 CADM1 P4HA1 CD9 PARD6G SLC29A4 PLEC FAH CXCL10 ADORA2B SLC7A11 BCL11A SLC17A3 ERP27 CD44 GARNL3 EIF4EBP1 EGLN3 SLC37A2 FTL HK2 CX3CL1 KNG1 GPER1 ENO1 MALT1 RAC2 PHLDA2 ANXA6 GLP2R GUCY1B1 CYP3A5 FANCD2 UBD PGK1 TMEM130 SUSD4 TMT1B ELMO1 ABHD6 SEC24D MORC4 LPIN2 MGLL IL6R LETM2 GPC3 ACSL5 PLAUR SDCBP2 TSPO PDGFRL SERPINA5 AMPD3 GCNT3 CFH CYP1A1 LURAP1L POLD4 PSMD2 GLIS2 IKBKG PPP1R1A COTL1 PRKCA SERPINF2 TLL1 TNS2 ALPK2 ARL6IP5 NTN4 BHLHE40 SLC1A5 RFXAP PCSK5 CXCL5 PORCN CYP3A4 DCBLD2 F10 PKHD1 PID1 NDRG1 SGK2 TACSTD2 PTGR1 PSMB9 APOL1 GRIA3 SNCG FGFR2 TNFSF15 GBP3 SEMA3E FZD5 SCTR FLRT2 SPRED3 DDIT4 CER1
